Source: Rummagene, which extracts columns of genes from supplementary tables. Genes are given as human symbols even where the study used another organism, and not in the table's order.

Genes (6): ABCA3, DKC1, RTEL1, SFTPA2, SFTPC, TERT
Column: diagnostics-11-00762.nxml--Gene
Caption: Rare mutations were observed in our study groups, as listed in Table 2 and **Table 3**  Frequency and type of alleles polymorphismSFTPA2ABCA3Promoter-MUC5BPromoter-TERTSFTPCTERTTERC

Paper: PMC8146750
